Paper: PMC12851650 (part 2 of 2)
Gene lists read by software from the paper's tables and supplementary files (Rummagene). Names were converted to human gene symbols, whatever the organism studied; row order is not kept.

Column: medi-105-e47249-s001.xlsx-Table_S3_eQTL_SMR_result-Gene_symbol
Genes (468): CXCR4, PAFAH1B2, UBQLN1, ATP6V0A2, ZFYVE1, WDFY3, CDKN2A, TRIM23, FBXO32, ZC3H12A, TRIM6, FEZ2, LAMP3, RAB32, AURKA, TPCN2, UBQLN4, TP53INP1, TEX264, RHEB, PARP1, ARSB, ATP6V1C2, MAPK1, C9orf72, HSP90AB1, SNX18, BNIP1, EXOC7, ZKSCAN3, MAP3K7, MAPK9, PSAP, SNX5, VCP, SUPT5H, VPS13C, EIF2AK1, HGF, TNFSF10, USP33, MAPK3, DCAF12, RAF1, SNRNP70, GAA, ATP6V1A, MAP1LC3B2, PARL, ULK2, SCFD1, ATP6V1B2, WDR41, BIRC5, KDM4A, PIK3R4, BNIP3L, KAT5, XBP1, SLC35D3, SNX7, GPR137B, TRIM38, ABL2, ATP6V0D1, RAB24, SQSTM1, SMCR8, FBXO7, STING1, EPHB2, CAMKK2, CAPNS1, STX17, TP53INP2, RAB12, CLN3, GBA1, MTMR3, RAB7A, IL4, DNAJB9, AKT1, ATP13A2, EIF4G1, USP30, ELAPOR1, DDIT3, PPP1R15A, CHMP2A, TAX1BP1, SERPINA1, WNK1, RPS6KB1, SH3BP4, RIPK2, STK38L, IFNG, MAPT, UFL1, RPTOR, IL24, NPRL3, CDKN1B, UBR4, LPIN1, TPCN1, IRGM, EIF2AK2, EPM2A, RALB, ARSA, CAPN10, TSPO, TBC1D7, RAB13, RAB8B, ATP6V0A1, POLDIP2, ATG10, CCL2, VPS11, BNIP3, RCAN1, ATG4C, EXOC1, ULK3, SNX30, GABARAPL2, RUBCN, PIK3CB, PIP4K2A, NRG1, GNAI3, RAB1A, SPNS1, PRKAB1, RFPL2, ATP6V1G1, MTOR, ITPR1, HSP90AA1, DNAJB1, HSPB1, EPG5, VAMP8, EIF4G3, CISD2, PARK7, RFPL4A, MUL1, HMOX1, PRKCD, SEC23B, NLRP3, VPS29, SIRT1, VPS26B, FYCO1, TP63, TM9SF1, MTMR4, SETD2, MEFV, CLOCK, DEPDC5, RYR1, ATG4D, NRBF2, BSN, FOXO1, LARP1, ELAPOR2, ATM, NR1D1, ATP6V1E1, SLC25A4, DEPP1, OPTN, ATG3, GLIPR2, TRIM16, RAB33B, CAPN1, TECPR2, VHL, NOD2, ATG101, TRAF3, TP73, GPR137, SVIP, EEF1A2, ATIC, FKBP1A, EXOC4, SIRT2, CSNK2A2, STIM1, EIF2S1, PIK3CA, ATP6V0E1, EEF1A1, RICTOR, RASIP1, TIGAR, RAB8A, ATG12, EIF4E, LEP, FEZ1, PRKAR1A, SEC16A, UVRAG, SPTLC2, ATG4B, WIPI2, ATG2B, ENDOG, HSPA5, HERC1, TMEM41B, USP13, ULK1, SNCA, HS1BP3, FIS1, DAPK3, PHF23, CLU, BAG3, PRKAA1, VPS26A, VMP1, VDAC1, EP300, ADRB2, CASP8, PRKD1, WDR24, TRIM28, STAT3, SNX32, DEPTOR, TRIM22, TBC1D5, QSOX1, IL10RA, CCR2, MYC, RNF5, UCHL1, ATF4, EIF4G2, CDKN1A, LZTS1, MAP1S, STX7, STK11, DAP, NRBP2, SH3GLB1, TRIM68, LEPR, RNF41, DNM1L, MOAP1, ATG16L1, CISD1, ABL1, PIP4K2C, RMC1, PLK2, USP36, BECN1, VPS35, FADD, TRIM34, SPTLC1, SESN3, PIK3C3, NPC1, TRIM27, IFI16, CASP3, ST13, BMF, LRSAM1, TECPR1, TFEB, NOD1, KCNB1, CLEC16A, DDRGK1, DAPK2, BCAS3, HAX1, CASP4, EPAS1, LRRK2, C19orf12, MFN2, RNF152, MLST8, RPS6KB2, PTPN22, TRAF6, KAT8, HMGB1, GABARAPL1, MTDH, NLRP6, SLC7A5, FOXK2, TRIM17, HGS, NBR1, WAC, RUFY4, ACER2, RUBCNL, TRIM13, CAPN2, ROCK1, CCNY, EI24, DYNLT1, ATP6V1C1, ATP6V0E2, SESN1, DAPK1, APOL1, RAB23, ERFE, RELB, CHMP2B, IL10, KEAP1, MAP1LC3B, CDK5R1, ZMPSTE24, ATG7, CALCOCO2, ATG16L2, CPTP, TSC1, ORMDL3, TRIB3, BAD, ERN1, SPHK1, SESN2, WDR6, MCL1, STX8, CASP1, FOXK1, NEDD4, SREBF1, FLCN, TMEM39A, RB1, TRIM32, SNX6, ATP6V0B, PTEN, WIPI1, PEX14, HTRA2, RAB25, CTSA, TBC1D14, ATG13, FAS, DRAM2, FZD5, OSBPL7, TRIM5, TRIM65, FBXW7, BAG1, SIRT3, BCL2, CANX, RRAGC, RAB5A, PSEN1, EDEM1, GSK3B, ASIC1, RRAGD, TLR9, ATP6V1E2, PLEKHM2, ATP6V1G2, DELE1, TOM1, CDK5RAP3, HDAC1, CSNK2A1, TRIM8, BAX, MAPK8, VTI1B, TSG101, ERCC4, EHMT2, TICAM1, GPSM1, KLHL22, CHMP4B, ATG14, MAP1LC3A, PLK3, SNRPE, STBD1, CTSD, DENND3, DAB2IP, HTT, PINK1, TMEM59, TRAP1, SNX4, ATG9B, DRAM1, BOK, ATP6V1D, SNX10, TBK1, SNAP29, ERBB2, WASHC1, CTTN, TRIM58, MTMR9, PRKCB, RAB3GAP2, RRAGA, EIF2AK3, GAPDH, HSPA8, BCL2L1, MFSD8, ATG5, ZDHHC19, ATG9A, PRKCQ, TP53, GFAP, SCOC, RAB3GAP1, NLRC4, TRIM21, TAB2, PAQR3, ATF6, LYPLA1, HIF1A, ADCY10, ARNT, USP10, BAK1, PIK3C2A, CTSB, PLEKHM1, EXOC8, PTPN2

Column: medi-105-e47249-s001.xlsx-Table_S3_eQTL_Coloc_result-ProbeID; medi-105-e47249-s001.xlsx-Table_S3_eQTL_Coloc_result-Symbol
Genes (36): SLC35D3, TBK1, ULK3, KEAP1, RMC1, PARK7, GNAI3, UFL1, RAB5A, MAPK1, ARSB, LEP, ROCK1, RFPL4A, DYNLT1, ZC3H12A, TRIM28, EPHB2, RAB7A, CDKN1A, DEPTOR, PIK3C2A, RRAGD, NLRC4, SVIP, STX17, PTPN22, TRIM32, MFN2, SIRT1, ZFYVE1, BAD, PRKAA1, CISD1, WAC, ATP6V0A2

Column: medi-105-e47249-s001.xlsx-Table_S4_pQTL_SMR_result-probeID; medi-105-e47249-s001.xlsx-Table_S4_pQTL_SMR_result-Gene; medi-105-e47249-s001.xlsx-Table_S4_pQTL_SMR_result-Gene_symbol
Genes (75): ARSB, IL10, SNCA, BCL2, IL10RA, LEPR, CTSD, APOL1, TRIM5, ST13, TIGAR, SNAP29, EIF2AK2, CPTP, FADD, SNX18, ERN1, SERPINA1, CALCOCO2, BNIP3L, DAPK2, MET, P4HB, ABL1, CDKN1A, EIF2AK3, CASP3, RALB, LACRT, SPTLC1, ATP6V1G2, HSPB1, CLU, DYNLT1, TRIM21, STX7, LAMP3, TTR, STX8, PARK7, ITPR1, HMOX1, TNFSF10, CASP8, FOXO1, ARSA, EIF4G3, KDR, TREM2, MAPK9, BDNF, FAS, C19orf12, SIRT2, HGF, PRKAB1, CCL2, TAB2, GFAP, CTSB, DCN, DNAJB1, HS1BP3, TP53, PSAP, IFNG, QSOX1, CASP1, ERBB2, PARP1, FIS1, LAMP1, VAMP8, BAG3, TRIM58

Column: medi-105-e47249-s001.xlsx-Table_S4_pQTL_Coloc_result-ProbeID; medi-105-e47249-s001.xlsx-Table_S4_pQTL_Coloc_result-Symbol; medi-105-e47249-s001.xlsx-Table_S5_pQTL_Valid_Results-probeID; medi-105-e47249-s001.xlsx-Table_S5_pQTL_Valid_Results-Gene; medi-105-e47249-s001.xlsx-Table_S5_pQTL_Valid_Results-Gene_symbol
Genes (9): PARK7, CALCOCO2, BAG3, CLU, DYNLT1, TAB2, TP53, SPTLC1, HMOX1

Column: medi-105-e47249-s001.xlsx-Table_S5_pQTL_All_result-probeID; medi-105-e47249-s001.xlsx-Table_S5_pQTL_All_result-Gene; medi-105-e47249-s001.xlsx-Table_S5_pQTL_All_result-Gene_symbol
Genes (74): STX8, ARSB, EIF2AK3, PRKAB1, KDR, CLU, CTSB, TAB2, ATP6V1G2, CDKN1A, HS1BP3, LAMP3, SNX18, CASP8, IL10RA, SIRT2, EIF4G3, STX7, C19orf12, MET, DAPK2, ST13, HMOX1, PSAP, ABL1, TREM2, QSOX1, BAG3, TRIM21, TRIM58, TIGAR, FAS, APOL1, CCL2, SNCA, BNIP3L, FIS1, ITPR1, SNAP29, ARSA, TTR, RALB, TRIM5, FOXO1, BCL2, BDNF, HSPB1, DCN, EIF2AK2, PARP1, PARK7, DYNLT1, GFAP, CASP1, HGF, FADD, SERPINA1, LACRT, TP53, CTSD, VAMP8, MAPK9, IL10, SPTLC1, ERN1, IFNG, P4HB, CASP3, ERBB2, CALCOCO2, LEPR, DNAJB1, TNFSF10, LAMP1

Column: medi-105-e47249-s003.xlsx-Table_S6_eQTL_mQTL_SMR-Expo_Located_Gene; medi-105-e47249-s003.xlsx-Table_S6_eQTL_mQTL_SMR-Outco_Gene
Genes (395): TLR9, TSC2, MAPK1, RYR1, VPS26B, MAPK9, NBR1, HSP90AA1, ATP6V1B2, VAMP8, USP13, GSK3A, MAP1S, TICAM1, SLC35D3, CHMP4B, ATP6V1A, RFPL2, HGF, SNRNP70, EDEM1, ATP6V1E2, SNX32, MTMR9, ATP6V0A1, SPHK1, TSPO, BCL2L1, USP33, RNF5, SNX4, PIK3R4, BAX, RFPL4A, ACER2, SESN2, SH3GLB1, RELB, ERCC4, PSAP, NUPR1, LPIN1, TP53INP1, UCHL1, HERC1, DAPK2, RAB12, RAB1B, CAPNS1, WDFY3, DAB2IP, VPS11, STX17, OSBPL7, SQSTM1, PRKAB1, RNF31, IL10RA, ZC3H12A, EXOC1, RRAGA, PRKD1, SNCA, LAMP3, NLRP6, SNX6, HMGB1, PSEN1, LRSAM1, PIP4K2C, ATP13A2, PLK2, ATP6V1G2, SLC7A5, CDK5R1, PARP1, BIRC5, CAMKK2, MCL1, DEPTOR, STBD1, ATP6V0D1, SNX30, PAQR3, ATG10, NRBP2, MAP1LC3B2, PELP1, GNAI3, EI24, HSPA8, TECPR1, FEZ2, BSN, SNX5, CTSD, RAB23, SEC16A, ARSB, RAB8B, RAB32, MAPT, PAFAH1B2, BMF, STX7, IL24, EXOC7, C9orf72, PYCARD, HMOX1, HSP90AB1, NEDD4, MAP1LC3B, PRKCD, NR1D1, TRIM5, PIK3CA, NPC1, VHL, TBC1D14, MFN2, WDR41, SERPINA1, TRAP1, GPSM1, CXCR4, TOM1, TMEM39A, SIRT1, BCL2, TRIM68, BOK, DYNLT1, WDR24, DAPK3, FZD5, C19orf12, CAPN2, PIK3C2A, FOXK1, PEX14, UFL1, SEC23A, ATG12, SNAP29, RASIP1, RAB3GAP2, SH3BP4, FBXO32, EIF4G3, EIF2AK2, ATG7, TRIM23, PARL, FAS, KAT5, USP10, TFEB, NPRL3, NLRP3, VDAC1, LZTS1, HTRA2, ATP6V1G1, TMEM150B, UBQLN4, EEF2K, TRIM21, GFAP, ARSA, ATG16L2, SPNS1, NRBF2, LARP1, CASP3, TECPR2, HTT, VPS13D, DAP, ITPR1, SREBF2, TBK1, DNAJB1, ATP6V1C1, TRIM16, ADRB2, WNK1, POLDIP2, PRKCQ, ENDOG, TP73, KDM4A, CSNK2A2, BAG3, ATG4B, RAB1A, GAA, USP20, SVIP, VPS13C, LEP, WIPI2, TP63, BCAS3, ATP6V0A2, ERN1, CALCOCO2, NPRL2, TRIM28, CAPN10, PLEKHM2, EPAS1, SCOC, GAPDH, CHMP2A, MAPK8, STK38L, FKBP8, RB1CC1, EIF4G1, FOXO1, USP36, ATG9B, GABARAPL2, FKBP1A, SNX7, FBXW7, RCAN1, MLST8, EHMT2, MAP1LC3A, BAK1, DEPDC5, RIPK2, CAPN1, STIM1, RB1, ABL1, OPTN, IFI16, CASP8, FOXO3, UVRAG, TRIM38, RHEB, IL10, STUB1, SMCR8, ZFYVE1, RAB7A, TBC1D5, PIP4K2A, ORMDL3, ULK3, PARK7, TPCN2, TSG101, CCL2, VTI1B, GABARAPL1, DAPK1, DDRGK1, TSC1, PIK3C3, RAB33B, CISD1, TP53INP2, EPM2A, TAX1BP1, TRIB3, STX8, SESN1, ULK2, CLEC16A, SNX18, SREBF1, RRAGD, TAB2, MTOR, FBXL2, EIF2AK1, PRKCB, PINK1, ATP6V0B, IFNG, FLCN, GLIPR2, CLU, ADCY10, ATP6V1H, SEC23B, TRIM32, TRIM58, CDKN1A, RPS6KB2, WDR6, ATIC, CANX, SIRT3, RAF1, CTTN, ATF6, MUL1, ATG2B, TRIM65, RAB8A, UBR4, TBC1D7, XBP1, TMEM41B, BNIP1, MTMR4, RPTOR, DENND3, TRIM17, IRGM, DRAM1, SNRPE, QSOX1, TNFSF10, TEX264, NOD2, HDAC1, RNF41, HGS, MAP3K7, ULK1, KAT8, SNX10, FOXK2, PPP1R15A, FBXO7, EIF4E, SETD2, CDK5RAP3, CTSB, TM9SF1, NOD1, EEF1A1, ATP6V0E2, MEFV, CCNY, ATP6V1C2, RALB, APOL1, RGS19, STAT3, NRG1, KEAP1, TRIM27, RUFY4, HSPB1, ERBB2, FIS1, KCNB1, SLC25A4, PTPN2, HSPA5, PLEKHF1, EXOC4, TRIM6, SNRPD1, ATG4C, LEPR, RAB24, GPR137, BNIP3, MAPK3, AKT1, FADD, GPR137B, DNM1L, WIPI1, STK11, EIF2AK3, ZDHHC19, TRIM8, PLK3, MTDH, ATG16L1, TPCN1, P4HB, BNIP3L, TRAF3, EIF4G2, SCFD1, RRAGC, CDKN1B, EEF1A2, FEZ1, SPTLC2, FYCO1, ABL2, HS1BP3, RICTOR

Column: medi-105-e47249-s003.xlsx-Table_S6_eQTL_mQTL_SMR-Outco_ID
Genes (394): SEC23A, MAP1LC3A, PSAP, VHL, STIM1, PEX14, SLC7A5, MTDH, UBR4, TM9SF1, POLDIP2, KAT5, CCL2, CLU, ATP6V0E2, P4HB, SCOC, EPAS1, TRAP1, ATP6V1E2, TP53INP1, ATP6V0A2, MEFV, MAPK9, ATP6V1G1, HSPB1, NLRP3, ENDOG, EXOC1, HGS, RB1, RALB, TBK1, EXOC4, PTPN2, STX8, KCNB1, TECPR1, PLEKHM2, FBXL2, HMOX1, PRKCD, SIRT3, SNX5, RAB1A, ATG16L1, FBXW7, BCAS3, GLIPR2, RAB3GAP2, CAPN2, FBXO32, ARSB, C9orf72, FEZ1, TAB2, WNK1, BCL2, HS1BP3, CANX, EIF2AK2, CDKN1A, ATP6V1C1, DAPK2, TFEB, ZC3H12A, WIPI2, WIPI1, STK38L, TECPR2, SPHK1, SQSTM1, SEC16A, CDK5R1, FYCO1, TRIM21, KAT8, CSNK2A2, CTSB, CASP3, VDAC1, EEF2K, CHMP4B, ULK3, OPTN, HERC1, PYCARD, TPCN1, PLK3, BNIP3L, CASP8, RGS19, BSN, FLCN, HSPA5, ABL2, NOD1, CAPN1, SNAP29, TLR9, USP10, PRKAB1, SIRT1, NBR1, MAPK8, GPR137, ATP13A2, NUPR1, CDK5RAP3, LAMP3, EIF2AK1, VPS13C, MAP3K7, SNX7, TRIM65, ATP6V0B, SEC23B, SNX32, RAB12, WDFY3, RAF1, MTOR, TRAF3, TRIM28, DAB2IP, ATP6V1C2, FIS1, TMEM41B, ATG16L2, HTRA2, DNAJB1, ATG2B, SPTLC2, NOD2, STX7, NR1D1, USP33, TEX264, FADD, VAMP8, MLST8, MTMR9, MAP1S, FOXK1, RASIP1, IL24, BCL2L1, FKBP1A, TRIM58, NPRL3, AKT1, KDM4A, PLEKHF1, TRIM16, PLK2, RFPL4A, EIF4G1, IFI16, USP36, HDAC1, LARP1, EEF1A2, ERCC4, IFNG, MAPK1, BNIP1, TRIM38, ULK2, USP13, USP20, MUL1, ERN1, RUFY4, SVIP, ATG9B, SNRNP70, GAA, RAB24, DENND3, ORMDL3, SH3GLB1, CISD1, EDEM1, NLRP6, STK11, FOXK2, TP63, RPTOR, RNF31, PARK7, RHEB, GSK3A, SLC35D3, NPRL2, DDRGK1, VTI1B, FEZ2, ABL1, EPM2A, PPP1R15A, QSOX1, PSEN1, MCL1, ATG4B, RRAGA, ULK1, HTT, MAPT, PRKCB, CHMP2A, GABARAPL1, ATP6V1A, HSPA8, PIK3R4, TP53INP2, EI24, SH3BP4, RCAN1, TBC1D14, SESN1, CCNY, OSBPL7, DYNLT1, LEP, SPNS1, HMGB1, XBP1, TRIM68, BAG3, IL10RA, FOXO1, FOXO3, TSPO, VPS26B, EIF4G3, VPS11, RAB23, CDKN1B, MAPK3, RICTOR, TBC1D5, PAQR3, PINK1, EIF2AK3, GAPDH, PELP1, FKBP8, LPIN1, DRAM1, ATG10, SNX30, SESN2, ZFYVE1, NRG1, ATG4C, RELB, MAP1LC3B2, EXOC7, CAMKK2, STX17, MAP1LC3B, SNX18, FAS, HSP90AA1, RAB7A, TP73, TOM1, RNF5, RAB33B, RRAGC, FZD5, CALCOCO2, BAX, ATP6V0D1, TRIM6, ATP6V1H, PRKD1, CXCR4, TSG101, MTMR4, RPS6KB2, RYR1, CAPN10, SREBF2, DAP, DAPK3, ATIC, SREBF1, TSC2, STUB1, C19orf12, UVRAG, BOK, PIK3C3, EIF4G2, PIK3C2A, SMCR8, UBQLN4, SETD2, TRIM27, LRSAM1, SNRPD1, CTTN, UFL1, STBD1, IL10, PIP4K2C, BNIP3, RRAGD, IRGM, DAPK1, APOL1, ITPR1, DEPTOR, RAB32, ATP6V1G2, RB1CC1, TMEM150B, TRIM23, PARL, SCFD1, PARP1, VPS13D, PRKCQ, TMEM39A, EHMT2, BIRC5, RAB1B, TRIM17, GPSM1, ADCY10, NRBP2, ATG7, SNX4, ATG12, UCHL1, RNF41, HGF, LEPR, NPC1, MFN2, TSC1, PIP4K2A, RAB8A, FBXO7, TPCN2, SNRPE, ZDHHC19, WDR24, WDR41, SNCA, SERPINA1, WDR6, CTSD, TRIB3, GABARAPL2, RFPL2, TAX1BP1, NEDD4, ARSA, KEAP1, SNX10, EIF4E, GFAP, TNFSF10, PIK3CA, HSP90AB1, SLC25A4, ATP6V1B2, CLEC16A, ERBB2, GNAI3, TICAM1, DEPDC5, STAT3, ATP6V0A1, CAPNS1, EEF1A1, SNX6, ACER2, RIPK2, BAK1, ATF6, DNM1L, PAFAH1B2, TRIM32, TRIM5, GPR137B, ADRB2, LZTS1, TRIM8, RAB8B, NRBF2, BMF

Column: medi-105-e47249-s003.xlsx-Table_S7_eQTL_pQTL_SMR-Expo_ID; medi-105-e47249-s003.xlsx-Table_S7_eQTL_pQTL_SMR-Expo_Gene; medi-105-e47249-s003.xlsx-Table_S7_eQTL_pQTL_SMR-Outco_ID
Genes (95): LARP1, CDK5RAP3, STK11, FAS, ATP6V1G2, SNCA, PSAP, RAB3GAP1, C19orf12, TNFSF10, STX8, SNX18, HIF1A, ARSB, EP300, RNF41, LEP, CASP8, QSOX1, HMOX1, CTSB, IL4, LEPR, TRIM58, TIGAR, FADD, ARNT, SIRT2, BAX, RALB, ARSA, CALCOCO2, BNIP3L, FOXO1, CPTP, PARK7, CASP1, ERN1, SNX5, ERBB2, TBC1D5, IL24, EIF2AK3, BECN1, GABARAPL1, PARP1, VAMP8, ITPR1, RYR1, SIRT1, MAP1LC3B2, DNAJB1, IFNG, IL10RA, RNF5, APOL1, ATG16L1, HGF, FIS1, TP53INP1, EIF4E, CCL2, TRAF3, GFAP, PRKAB1, MAPT, STX7, TAB2, MAP1LC3A, TRIM21, EIF2AK2, ST13, DYNLT1, MAPK9, EIF4G1, ATP6V1D, TRIM5, CASP3, CTSD, BCL2L1, CLU, BAG3, GAPDH, SNAP29, EIF4G3, CDKN1A, HSPB1, IL10, PTEN, HTRA2, SERPINA1, DAPK2, LAMP3, HS1BP3, MTDH

Column: medi-105-e47249-s003.xlsx-Table_S8_Brain-eMeta-probeID
Genes (200): ATP6V0A2, QSOX1, FBXO7, EXOC8, WIPI2, KAT8, SPTLC2, BAG3, ZKSCAN3, ATP6V1E2, MUL1, TICAM1, GAA, TSPO, SQSTM1, RYR1, VPS35, ATG14, ADCY10, EXOC1, RUBCNL, NOD2, TMEM59, TRIM8, FADD, MFN2, NPRL3, SNRPD1, EP300, TRIB3, SPHK1, RPS6KB2, DDRGK1, ATG16L2, CISD2, P4HB, RAB7A, MET, WDR41, RRAGD, PRKN, EEF2K, MTDH, VAMP8, AKT1, CALCOCO2, CDK5RAP3, ATP6V0E2, GPR137B, ARNT, ATP6V1C2, TRAF3, ATG4B, EXOC4, RMC1, NPRL2, ATG16L1, GOPC, PAQR3, ATG4C, STING1, PIK3R4, ATG7, USP13, CAPN10, RALB, LPIN1, TECPR2, SPTLC1, CTSB, MAPT, SNRPE, CAMKK2, ATG12, DAPK2, BCL2, MTMR3, TRAP1, BSN, MTOR, CANX, HMGB1, VPS13C, WDR6, GSK3B, PARL, SCFD1, RAB1B, ASIC1, LEPR, DAP, SIRT3, TSC1, DYNLT1, RAF1, XBP1, TMEM41B, ATP6V1H, RGS19, CLOCK, SNX18, ANXA7, PTPN2, VPS11, PLEKHM2, BAK1, ATIC, VHL, OPTN, DEPTOR, TRIM58, GLIPR2, STIM1, RB1, NPC1, VPS29, ATG10, RPTOR, PRKAB1, ENDOG, TECPR1, MAP1LC3A, CTSA, NRBF2, PDPK1, MTCL1, RAB8A, TIGAR, PELP1, MAPK8, BNIP1, MAP3K7, EPG5, SVIP, MAPK9, PLEKHM1, WIPI1, SNX32, WASHC1, ORMDL3, SUPT5H, ARSA, NBR1, USP20, VPS13D, ALDH1A3, DRAM2, STBD1, MAPK10, ATF6, STX7, PRKCD, MAPK3, CTSD, SNX6, LRRK2, CASP8, PAFAH1B2, SNAP29, ATP6V0B, NUPR1, GPSM1, HSPB8, EIF2AK1, KIF25, HAX1, ZMPSTE24, RAB5A, PTPN22, C9orf72, TRIM65, FEZ2, FAS, RFPL2, ATM, MLST8, UCHL1, IFI16, FLCN, EPHB2, ABL2, PRKAA2, SEC23A, POLDIP2, EI24, USP36, TSC2, ATP6V1E1, FIS1, TRIM13, WAC, PINK1, TREM2, SEC23B, ATF4, ARSB, TRIM22, TAX1BP1, SNX30, PIK3C3

Column: medi-105-e47249-s003.xlsx-Table_S8_Brain-eMeta-Gene_symbol
Genes (201): ATG7, ATG4B, USP20, PARL, DDRGK1, CTSB, TMEM41B, TSC1, DRAM2, NBR1, ABL2, RAF1, HSPB8, STING1, SEC23A, XBP1, IFI16, ARNT, ATP6V1E1, SCFD1, EEF2K, RPTOR, SVIP, BAK1, P4HB, CDK5RAP3, SQSTM1, SNX6, TRIM58, SIRT3, VPS11, RFPL2, ANXA7, ZMPSTE24, VAMP8, GOPC, MTMR3, NPRL2, VHL, TRIM65, PIK3R4, GLIPR2, SNX32, CASP8, WDR6, TRAF3, USP36, ORMDL3, TIGAR, VPS35, DAPK2, TAX1BP1, VPS29, MAP3K7, EPHB2, RYR1, DEPTOR, STBD1, WIPI1, PLEKHM2, CTSA, RAB1B, WDR41, PIK3C3, USP13, TECPR2, KAT8, NPC1, FADD, LPIN1, NPRL3, ATP6V1E2, TMEM59, MAP1LC3A, SNX30, CISD2, FEZ2, SEC23B, TRAP1, MTDH, PRKAB1, ATG12, ATG16L1, PRKCD, AKT1, RALB, RAB5A, ATP6V0B, CAPN10, EXOC8, TSC2, CALCOCO2, BNIP1, BCL2, ADCY10, SPTLC2, TICAM1, STIM1, LRRK2, PLEKHM1, MTCL1, STX7, CANX, ATP6V1C2, RAB8A, FLCN, FAS, RGS19, C9orf72, RAB7A, GAA, RB1, TREM2, ALDH1A3, SUPT5H, EI24, RPS6KB2, MFN2, ATP6V0E2, SNRPE, PRKAA2, ATG10, ZKSCAN3, ATG4C, SPTLC1, ATP6V1H, FIS1, ENDOG, TBC1D7, BAG3, VPS13D, WASHC1, QSOX1, TRIB3, TECPR1, PAFAH1B2, WIPI2, MLST8, ARSB, EPG5, EIF2AK1, MAPK10, NUPR1, PTPN2, ATM, TSPO, CTSD, EP300, DYNLT1, SNX18, ATF6, PRKN, WAC, NRBF2, LEPR, ASIC1, ATF4, EXOC4, HMGB1, MAPT, CAMKK2, GSK3B, OPTN, RMC1, RUBCNL, ATG14, MUL1, SNRPD1, EXOC1, PINK1, TRIM22, ATIC, NOD2, ATG16L2, PAQR3, PTPN22, GPR137B, VPS13C, ARSA, MAPK3, SPHK1, RRAGD, BSN, PDPK1, MAPK8, HAX1, TRIM13, CLOCK, MET, UCHL1, FBXO7, PELP1, MAPK9, TRIM8, DAP, GPSM1, SNAP29, POLDIP2, KIF25, MTOR, ATP6V0A2

Column: medi-105-e47249-s003.xlsx-Table_S9_PPI_link-X_node1
Genes (26): HMOX1, MAPK1, RAB5A, RRAGD, SIRT1, ROCK1, CDKN1A, BAD, NLRC4, LEP, CALCOCO2, TRIM28, TBK1, BAG3, CISD1, GNAI3, KEAP1, CLU, TAB2, DEPTOR, MFN2, STX17, TP53, PARK7, PRKAA1, RAB7A

Column: medi-105-e47249-s003.xlsx-Table_S9_PPI_link-node2
Genes (21): ZFYVE1, SIRT1, RRAGD, TP53, STX17, MAPK1, MFN2, TBK1, KEAP1, PARK7, ROCK1, TAB2, HMOX1, TRIM32, RAB7A, LEP, RAB5A, WAC, ZC3H12A, TRIM28, RMC1

Column: medi-105-e47249-s003.xlsx-Table_S9_Node_feature-node_name
Genes (31): MFN2, DEPTOR, KEAP1, RMC1, MAPK1, SIRT1, TRIM28, CLU, TAB2, BAG3, RAB5A, TP53, ROCK1, WAC, ZFYVE1, HMOX1, NLRC4, STX17, TBK1, CISD1, CALCOCO2, TRIM32, GNAI3, BAD, CDKN1A, RAB7A, LEP, PARK7, RRAGD, PRKAA1, ZC3H12A
